Gene lists read by software from the paper's tables and supplementary files (Rummagene). Names were converted to human gene symbols, whatever the organism studied; row order is not kept.

Genes (5): HES1, JAG1, GAPDH, MYH11, NOTCH3
Column: tlcr-15-10-322-supplementary.pdf-6-Antibodies_Name

Paper: PMC13743461
